Paper: PMC6036895
Source: Rummagene, which extracts columns of genes from supplementary tables. Genes are given as human symbols even where the study used another organism, and not in the table's order.

Column: jcav09p2532s5.xlsx-Sheet1-Unnamed_2
Caption: Supplementary table S5  Click here for additional data file
Genes (24): ADCY5, CAPN2, COL4A2, DAPK3, EGFR, FGFR3, FKBP5, FLNB, FLT1, FOLR3, FYN, ITPR2, LHB, MRAS, MYLK, PTCH1, RAPGEF4, RET, RGS14, SDC1, SRC, TLN2, WWP1, ZFYVE9

Column: jcav09p2532s4.xlsx-Sheet1-Unnamed_2
Caption: Supplementary table S4  Click here for additional data file
Genes (69): ADCYAP1R1, ATP2B2, CACNA1B, CACNA1E, CACNA1G, CACNA1H, CACNG7, CADM1, CAMK2B, CDH2, CDH4, CNGA4, CNGB1, CNTN2, COL11A2, COL12A1, COL13A1, COL22A1, COL4A1, COL5A1, COL6A1, COL6A2, CREB5, CTNNA2, DCC, EPHA8, EPHB6, FGF23, FLT4, FYN, GABRD, GABRR1, GLI2, GLI3, GNAO1, GNG2, GRIN2A, HRH2, IL2RB, ITGA11, ITGB2, JAM3, LAMA1, LAMC3, NRXN1, NRXN2, NTN1, PDE10A, PDE1B, PDE2A, PIK3CG, PIK3R5, PLEKHG5, POMC, PPP2R2C, RASA1, RYR1, RYR3, SCN5A, SLC6A1, SLC6A3, SLIT1, TCF7L1, TNXB, TP73, UNC5A, WNT3A, WNT5A, WNT9A

Column: jcav09p2532s2.xlsx-Sheet1-Unnamed_6
Caption: Supplementary table S2  Click here for additional data file
Genes (266): A2M, ABCA3, ACSBG2, ACSM5, ACTRT2, ADAMTS2, ADARB2, ADCYAP1R1, ADGRA1, ADGRB1, ADGRD1, AHRR, AJAP1, AKR1D1, AMZ1, APOA4, ARHGAP22, ARSG, ASB2, ATP10A, ATP4B, ATP6V1B1, BSN, BTNL2, C14orf180, C2orf78, C6orf118, C8orf34, CABP5, CACNA1B, CACNA1E, CACNG7, CAMTA1, CBFA2T3, CCDC154, CDC14C, CDH2, CDH4, CFAP100, CFAP107, CFAP299, CFAP46, CFAP77, CHRD, CHRNB3, CHST11, CIB3, CILP2, CLEC4D, CNGA4, CNTN2, COL22A1, COL4A1, COL5A1, COL6A1, COX4I2, CREB5, CRH, CSMD1, CST4, CTRB2, CXCR1, CYP1A1, CYTL1, DBH, DBX2, DCAF4L1, DCAF4L2, DCC, DIP2C, DISP3, DKKL1, DLGAP2, DNAH17, DNAH3, DNAI2, DRC7, DTX1, EBF3, ECHDC3, ELFN2, EPHB6, ESRRB, ETV3L, FAM20C, FAM90A1, FAM90A7, FAM90A9, FBXL7, FGF23, FLG, FLRT2, FLT4, FOXS1, GAB4, GABRD, GABRR1, GALNT9, GARIN5B, GCNT7, GIMAP8, GJA8, GLI2, GLI3, GNG2, GPC6, GPR179, GREB1, GRIK5, GRM3, HECW1, HERC2, HGFAC, HHATL, HRNR, HSPB8, HTRA1, IGSF21, IKZF1, IL17A, IL17B, IL2RB, IRX1, ITGA11, ITGB2, JAKMIP3, JAM3, KCNB2, KCNG2, KCNG4, KCNK12, KCNT1, KIF1A, KIF26A, KIF26B, KLF15, KNDC1, KRT1, KY, LACRT, LAMA1, LAMC3, LCE2B, LINGO2, LMTK1, LYPD4, MAS1L, MBD3L1, MDGA1, MEGF6, MORN1, MPPED1, MRGPRD, MUC21, MYH13, MYO15A, MYO16, MYT1, MYT1L, NCKAP1L, NDN, NEUROD4, NEUROD6, NLRC3, NLRP8, NME8, NMRK2, NOTCH4, NPAP1, NPTX1, NTM, NTN1, NXNL2, OBSL1, OCA2, OLFM1, OR10C1, OR10J5, OR11A1, OR12D3, OR2Z1, OR4K15, OR7D2, PAPPA, PDE4DIP, PERM1, PLCH2, PLEKHG4B, PLEKHG5, PLXND1, PNMA8B, PPFIA3, PPP1R16B, PRRT4, PSG2, PSMB11, PTPRR, PTX4, PXDN, PXDNL, RADIL, RBFOX3, RBMXL2, REC114, RFLNB, RFX8, RGS6, RHO, RIMBP2, ROR2, RORA, RUFY4, RYR3, S100A7A, SDK1, SLC1A6, SLC6A1, SLC6A3, SLIT1, SNTG1, SNTG2, SOHLH2, SORCS2, SPATA31H1, SPSB4, SSTR4, STK32B, STK32C, STOX2, TAFA5, TBATA, TCERG1L, TCF7L1, TGM6, TMEM119, TMEM132D, TMEM151A, TNFRSF13B, TNP1, TNXB, TP53AIP1, TREM2, TRIM50, TSBP1, TSPAN18, TTLL8, TUBA3C, UBQLN3, UNC5A, USP17L2, VANGL2, VWA5B2, WIZ, WNT3A, WNT5A, WNT9A, WSCD2, ZBTB46, ZFHX4, ZNF423, ZNF467, ZNF492, ZNF536, ZNF618, ZNF735, ZNF804B
